Paper: PMC9898911 (part 7 of 12)
Gene lists read by software from the paper's tables and supplementary files (Rummagene). Names were converted to human gene symbols, whatever the organism studied; row order is not kept.

Column: 12915_2023_1516_MOESM6_ESM.xlsx-D1-FrozenCell-Gene_name
Genes (2378): AARS1, AARS2, AASDHPPT, ABCB10, ABCB6, ABCB7, ABCC1, ABCC11, ABCD3, ABCE1, ABCF1, ABCF2, ABHD11, ABHD14A, ABHD14B, ABHD16A, ABHD5, ABI1, ABR, ACAA1, ACACA, ACAD11, ACAD8, ACAD9, ACADL, ACADM, ACADS, ACADSB, ACADVL, ACAT1, ACAT2, ACBD3, ACE, ACLY, ACO1, ACO2, ACOT6, ACOT7, ACOT9, ACOX1, ACP2, ACP3, ACSF2, ACSL1, ACSL3, ACSL4, ACSL5, ACSS1, ACSS2, ACTBL2, ACTG1, ACTN1, ACTN4, ACTR10, ACTR1B, ACTR2, ACTR3, ADA, ADAM10, ADAR, ADD1, ADD3, ADGRG1, ADH4, ADI1, ADK, ADO, ADPGK, ADPRS, ADRM1, ADSS2, AEBP1, AFDN, AFG3L2, AFP, AGA, AGL, AGO1, AGO2, AGPAT4, AGPS, AGR2, AGRN, AHCY, AHNAK, AHSA1, AIFM1, AIMP1, AIMP2, AK1, AK2, AKAP13, AKR1B1, AKR7L, ALAD, ALB, ALCAM, ALDH16A1, ALDH18A1, ALDH1A1, ALDH1A3, ALDH1L1, ALDH1L2, ALDH3A2, ALDH3B1, ALDH4A1, ALDH6A1, ALDH7A1, ALDH9A1, ALDOA, ALDOC, ALOX15B, ALPL, AMDHD1, AMDHD2, AMPD2, AMPD3, ANGPTL2, ANK1, ANK2, ANKFY1, ANKRD22, ANP32A, ANPEP, ANXA1, ANXA11, ANXA2, ANXA3, ANXA4, ANXA5, ANXA6, ANXA7, ANXA8L1, ANXA9, AOC3, AP1B1, AP1M1, AP1M2, AP1S1, AP2A1, AP2A2, AP2B1, AP2M1, AP3B1, AP3M1, APBB1, APEH, APEX1, API5, APLP2, APMAP, APOA1, APOBR, APOE, APOO, APP, APPL1, APRT, AQR, ARAF, ARCN1, ARF4, ARF6, ARFGAP1, ARFGAP2, ARFGAP3, ARFGEF1, ARFIP1, ARFIP2, ARG2, ARHGAP1, ARHGAP18, ARHGDIA, ARHGEF12, ARHGEF2, ARID1A, ARL1, ARL6IP5, ARL8B, ARMCX3, ARMH3, ARPC1A, ARPC1B, ARPC2, ARPC3, ARPC4, ARRB1, ARSA, ARVCF, ASAH1, ASCC3, ASNS, ASPH, ASPRV1, ASPSCR1, ATAD3A, ATG4B, ATG5, ATIC, ATL3, ATP13A1, ATP1A1, ATP1B1, ATP2A2, ATP2B1, ATP2B4, ATP2C1, ATP5F1A, ATP5F1B, ATP5F1C, ATP5F1D, ATP5IF1, ATP5MG, ATP5PB, ATP6AP1, ATP6AP2, ATP6V0A1, ATP6V0D1, ATP6V1A, ATP6V1B2, ATP6V1C1, ATP6V1D, ATP6V1E1, ATP6V1H, ATXN10, AUH, AUP1, B3GAT3, B3GNT3, B4GALT5, B4GALT7, B4GAT1, BAG3, BAG6, BAIAP2, BAK1, BAX, BCAM, BCAR1, BCAT1, BCAT2, BCKDHB, BCKDK, BCS1L, BDH1, BGN, BICD2, BID, BIRC6, BLMH, BLVRA, BLVRB, BMP1, BMP2K, BOLA2B, BPGM, BPI, BPNT1, BRK1, BST1, BTD, BUB3, BZW1, BZW2, C1QBP, C3, C5orf34, CA1, CA9, CAB39, CAD, CALD1, CALR, CAMK2D, CAMLG, CAND1, CANT1, CANX, CAP1, CAPG, CAPN1, CAPN2, CAPN5, CAPN6, CAPNS1, CAPRIN1, CAPS, CAPZA1, CAPZA2, CAPZB, CARD19, CARMIL1, CARS1, CASK, CASP14, CASP6, CAST, CASTOR1, CAT, CAV1, CAVIN1, CAVIN3, CBFB, CBR3, CBS, CC2D1A, CCAR1, CCAR2, CCDC124, CCDC22, CCDC47, CCDC90B, CCP110, CCT2, CCT3, CCT4, CCT5, CCT6A, CCT8, CD109, CD151, CD302, CD44, CD79A, CD82, CD9, CDC23, CDC37, CDC42, CDC42EP1, CDC50A, CDC73, CDCP1, CDH1, CDH13, CDH3, CDIPT, CDK1, CDK4, CDK6, CEACAM1, CELF1, CEP192, CEP250, CERT1, CES5A, CFB, CFL1, CGN, CHCHD3, CHDH, CHID1, CHKB, CHORDC1, CHP1, CIAO2B, CILP2, CKAP4, CKAP5, CKB, CKMT1A, CLDN3, CLIC1, CLIC4, CLINT1, CLPB, CLPX, CLSTN1, CLTA, CLTC, CLU, CLUH, CNDP2, CNN1, CNOT1, CNOT12, CNOT9, CNP, CNPY2, CNPY4, COASY, COBLL1, COG1, COG7, COL12A1, COL14A1, COL15A1, COL1A1, COL1A2, COL4A1, COL5A2, COL6A1, COL6A3, COL7A1, COLGALT1, COMMD2, COMMD4, COMMD5, COMMD9, COMT, COMTD1, COPA, COPB1, COPB2, COPE, COPG1, COPG2, COPS2, COPS3, COPS4, COPS5, COPS7A, COPS8, COQ6, CORO1B, CORO1C, CORO7, COX4I1, COX5A, COX5B, COXFA4L2, CP, CPA4, CPD, CPNE3, CPOX, CPSF1, CPSF2, CPSF3, CPT1A, CPT2, CRABP2, CRIP2, CRK, CRKL, CRNKL1, CROT, CRTAP, CRYAB, CRYBG1, CRYL1, CS, CSDE1, CSE1L, CSNK1A1, CSNK1G1, CSNK2A1, CSNK2A2, CSNK2B, CSPG4, CSTB, CSTF1, CSTF2, CTBP1, CTBP2, CTH, CTNNA1, CTNNA2, CTNNB1, CTNNBL1, CTNND1, CTPS1, CTPS2, CTSA, CTSB, CTSC, CTSD, CTSH, CTSL, CTSZ, CUL1, CUL2, CUL3, CUTA, CYB5R1, CYB5R3, CYBC1, CYBRD1, CYC1, CYP1B1, CYP27A1, CYP2R1, CYP4F22, CYP51A1, CYRIB, DAD1, DAG1, DARS1, DAZAP1, DBN1, DBNL, DBT, DCAF1, DCAF8, DCAKD, DCPS, DCTN1, DCTN2, DCTN3, DCTN4, DCTPP1, DCXR, DDAH2, DDB1, DDO, DDOST, DDT, DDX1, DDX17, DDX21, DDX23, DDX27, DDX39A, DDX39B, DDX3X, DDX46, DDX47, DDX5, DDX50, DDX6, DDX60, DECR1, DECR2, DEGS2, DERL1, DGAT1, DHCR7, DHODH, DHRS1, DHRS13, DHRS2, DHRS7, DHX15, DHX30, DHX36, DHX58, DHX9, DIAPH1, DIP2B, DIS3, DKC1, DLAT, DLD, DLG1, DLST, DNAJA1, DNAJB1, DNAJB11, DNAJB2, DNAJC10, DNAJC11, DNAJC13, DNAJC6, DNAJC7, DNASE1L1, DNM1L, DNM2, DNMT1, DNPEP, DOCK1, DOCK5, DOCK7, DOCK9, DOHH, DPM1, DPP3, DPP4, DPP7, DPY19L3, DPYD, DPYSL2, DRG2, DSC1, DSG2, DSP, DUT, DYNC1H1, DYNC1I2, DYRK1B, DYRK3, ECH1, ECHDC1, ECHDC2, ECHS1, ECI1, ECM1, ECPAS, EDC4, EDIL3, EEA1, EEF1B2, EEF1D, EEF1E1, EEF1G, EEF2, EEF2K, EEFSEC, EFCAB8, EFEMP2, EFHD2, EFL1, EFTUD2, EGFR, EHD1, EHD2, EHD4, EHHADH, EHMT2, EIF2AK2, EIF2B2, EIF2B4, EIF2B5, EIF2S1, EIF2S2, EIF2S3, EIF3A, EIF3B, EIF3D, EIF3E, EIF3F, EIF3G, EIF3I, EIF3K, EIF3L, EIF3M, EIF4A1, EIF4A2, EIF4A3, EIF4B, EIF4EBP3, EIF4G1, EIF4G2, EIF4G3, EIF4H, EIF5A, EIF6, ELAC2, ELAVL1, ELL, ELMO1, ELMO2, ELMO3, ELOB, EMC1, EMC2, EMC6, EMD, EMILIN1, EML2, EML3, EML4, ENAH, ENDOD1, ENO1, ENO2, ENPP1, ENTPD3, EOGT, EPB41L2, EPCAM, EPHA2, EPHB3, EPHX1, EPHX2, EPHX3, EPM2AIP1, EPPK1, EPRS1, EPS8, EPS8L1, EPS8L2, EPX, ERAP1, ERC1, ERGIC1, ERGIC3, ERH, ERLEC1, ERLIN2, ERMP1, ERO1A, ERP29, ERP44, ESD, ESRP1, ESYT1, ESYT2, ETF1, ETFA, ETFB, ETFDH, ETHE1, EVPL, EWSR1, EXOC1, EXOC2, EXOC3, EXOC4, EXOC6B, EXOC7, EXOSC10, EXOSC2, EXOSC3, EXOSC6, EZR, F11, F13A1, FA2H, FABP3, FABP4, FADS2, FAF2, FAH, FAM110A, FAM114A1, FAM120A, FAM162A, FAM234A, FAM91A1, FARSA, FARSB, FASN, FASTKD4, FAT1, FAT2, FBLIM1, FBLL1, FBLN1, FBLN5, FBN1, FBP1, FBXL8, FBXO2, FBXO3, FBXO7, FCSK, FDFT1, FDPS, FDX1, FDXR, FECH, FERMT2, FGB, FGL2, FH, FHL1, FHOD1, FIS1, FKBP10, FKBP11, FKBP15, FKBP1A, FKBP4, FLII, FLNA, FLNB, FLOT1, FMOD, FMR1, FN1, FN3KRP, FOCAD, FOLH1, FOLR1, FRMD8, FRRS1, FSCN1, FTH1, FUBP1, FUBP3, FUCA1, FXR1, FZD7, G3BP1, G6PD, GAA, GABPA, GAK, GAL3ST2, GALE, GALK1, GALK2, GALNS, GALNT2, GALNT6, GALT, GAN, GANAB, GAPVD1, GARIN1B, GARS1, GAS6, GATAD2B, GATD3, GBA1, GBA2, GBE1, GBF1, GBP6, GC, GCAT, GCC1, GCLC, GCN1, GDI1, GDI2, GDPD3, GEMIN5, GET3, GFM1, GFPT1, GFUS, GGACT, GGCX, GGH, GGT6, GHDC, GHITM, GIPC1, GIT1, GK, GLB1, GLB1L, GLG1, GLO1, GLRX3, GLUD1, GLUL, GMDS, GMFB, GMPPA, GMPPB, GMPS, GNA11, GNA13, GNA14, GNAI2, GNAI3, GNAQ, GNAS, GNB1, GNE, GNG12, GNL1, GNS, GOLGA2, GOLGA3, GOLGA5, GOLGB1, GOLPH3L, GORASP1, GORASP2, GOT1, GOT2, GPAA1, GPC6, GPD1L, GPD2, GPHN, GPI, GPRC5C, GPRC5D, GPS1, GPX1, GPX2, GRB2, GRB7, GRHPR, GRIPAP1, GRN, GRWD1, GSDMA, GSDMD, GSDME, GSK3A, GSK3B, GSN, GSR, GSS, GSTK1, GSTO1, GSTP1, GTF2I, GTPBP4, GUK1, GUSB, GYS1, H2AC18, H6PD, HACD3, HACE1, HACL2, HADH, HADHA, HADHB, HAPLN1, HAPLN3, HARS1, HAT1, HDAC6, HDDC3, HDGF, HDHD3, HDLBP, HEATR3, HECTD3, HELZ2, HEXA, HEXB, HGS, HGSNAT, HIBCH, HID1, HIP1, HIP1R, HK1, HK2, HLA-DQB2, HM13, HMCN1, HMCN2, HMG20A, HMGB1, HMGCL, HMGCS1, HMOX1, HMOX2, HNRNPA2B1, HNRNPA3, HNRNPC, HNRNPD, HNRNPDL, HNRNPF, HNRNPH1, HNRNPH2, HNRNPH3, HNRNPK, HNRNPL, HNRNPM, HNRNPR, HNRNPU, HNRNPUL1, HNRNPUL2, HOOK3, HP1BP3, HPCAL1, HPRT1, HS1BP3, HSD11B1, HSD17B10, HSD17B12, HSD17B4, HSDL1, HSDL2, HSP90AA1, HSP90AB1, HSP90B1, HSPA1L, HSPA4, HSPA4L, HSPA5, HSPA8, HSPA9, HSPB1, HSPB6, HSPB8, HSPBP1, HSPD1, HSPE1, HSPG2, HSPH1, HTATIP2, HTRA1, HUWE1, HYI, HYOU1, IARS1, IARS2, ICAM1, IDE, IDH1, IDH2, IDH3A, IDH3B, IDH3G, IDUA, IFI44L, IGBP1, IGF2R, IGFALS, IGFBP2, IGFBP4, IGFBP5, IGFBP7, IGSF3, IGSF8, ILF2, ILF3, ILK, ILKAP, IMMT, IMPA1, IMPDH2, INPP4A, INPP5K, INTS10, INTS2, IPO4, IPO5, IPO7, IQGAP1, IQGAP2, IRAK4, IRF3, ISG15, IST1, ITGA1, ITGA2, ITGA3, ITGA5, ITGA6, ITGAM, ITGAV, ITGB1, ITGB4, ITM2B, ITPR1, ITPR3, IVD, IVL, IVNS1ABP, JAK2, JMJD7, JUP, KARS1, KCNAB2, KCTD12, KDM1A, KDSR, KHDRBS1, KHSRP, KIAA1217, KIAA2013, KIF13B, KIF5B, KIFC1, KLK10, KLK5, KNG1, KPNA3, KPNA4, KPNB1, KRAS, KRT14, KRT18, KRT75, KRT80, KRT86, KTN1, L1CAM, L2HGDH, LACTB2, LAD1, LAMA1, LAMA3, LAMA4, LAMB1, LAMB2, LAMB3, LAMC1, LAMC2, LAMP1, LAMP2, LANCL1, LAP3, LARP1, LARS1, LAS1L, LASP1, LBP, LCP1, LDHA, LDHB, LDHD, LDLR, LEMD2, LETM1, LGALS1, LGALS3, LGALS8, LGALS9, LGALSL, LGMN, LHPP, LIG3, LIMA1, LIMD1, LIN7C, LIPE, LIPG, LLGL1, LLGL2, LMAN1, LMAN2, LMNA, LMNB1, LMNB2, LMO7, LNPEP, LONP1, LONP2, LOXL2, LOXL3, LPCAT2, LPL, LPP, LRBA, LRG1, LRP1, LRP2, LRPAP1, LRPPRC, LRRC40, LRRC41, LRRC47, LRRC59, LRRC8A, LRRFIP1, LSG1, LSM1, LSM3, LSM8, LSR, LSS, LTA4H, LTF, LUC7L3, LYPD3, M6PR, MACF1, MACROD1, MACROH2A1, MAGT1, MAMDC2, MAN2A1, MAN2B1, MAN2C1, MANBA, MAOA, MAOB, MAP1B, MAP1S, MAP2K3, MAP3K20, MAP4, MAP4K4, MAPK1, MAPK14, MAPKAPK3, MAPKAPK5, MARCKS, MAT2A, MAT2B, MATN4, MATR3, MAVS, MBLAC2, MBOAT7, MCAT, MCCC1, MCCC2, MCM2, MCM3, MCM4, MCM6, MCM7, MCU, MDH1, MDH2, ME1, ME2, MECR, MEMO1, MET, METAP2, METTL26, MFGE8, MFN2, MFSD6, MGAM, MGAM2, MGAT1, MGP, MGST1, MGST3, MIA2, MICAL1, MICAL2, MICALL2, MIEN1, MLEC, MLST8, MME, MMP13, MMP14, MMP2, MMP8, MMP9, MMRN2, MMS19, MNDA, MOGS, MON2, MOV10, MPI, MPO, MPRIP, MPST, MRC2, MRI1, MROH1, MRPL23, MRPL39, MRPL4, MRPL53, MRPS26, MRPS27, MRPS34, MRPS9, MSH2, MSMO1, MSN, MSRA, MT-CO2, MTA2, MTAP, MTARC2, MTCH1, MTCH2, MTDH, MTHFD1, MTHFD1L, MTM1, MTMR6, MTMR9, MTOR, MTX1, MUC5B, MVD, MVP, MYBBP1A, MYD88, MYEF2, MYG1, MYH10, MYH11, MYH14, MYH7, MYH9, MYL6, MYL9, MYLK, MYO18A, MYO19, MYO1B, MYO1C, MYO1D, MYO5A, MYO5B, MYO6, MYOF, NAA10, NAA15, NAA25, NAALADL2, NAE1, NAGA, NAGK, NAGLU, NAGPA, NAMPT, NANS, NAP1L1, NAPA, NAPRT, NARS1, NASP, NAT10, NBAS, NBEAL2, NCAPD2, NCAPG, NCAPH, NCBP1, NCCRP1, NCK1, NCKAP1, NCKIPSD, NCLN, NCOA5, NCSTN, NDOR1, NDRG1, NDRG2, NDUFA10, NDUFA12, NDUFA13, NDUFA2, NDUFA9, NDUFB10, NDUFB4, NDUFB7, NDUFB8, NDUFB9, NDUFC2, NDUFS1, NDUFS2, NDUFS3, NDUFS8, NDUFV1, NDUFV2, NECTIN1, NECTIN2, NECTIN4, NEDD4, NEK9, NELFB, NES, NFIB, NFKB1, NFKB2, NFS1, NHERF1, NHERF2, NIBAN1, NIBAN2, NID1, NID2, NIPSNAP1, NIPSNAP2, NIT1, NIT2, NLRX1, NMD3, NME1, NME2, NMRAL1, NMT1, NNT, NOB1, NOL6, NONO, NOP2, NOP56, NOP58, NPC1, NPC2, NPEPL1, NPEPPS, NPM1, NPNT, NQO1, NRM, NRP1, NSDHL, NSF, NSFL1C, NSUN2, NT5C2, NT5DC2, NUB1, NUCB1, NUCB2, NUCLEOLIN, NUDC, NUDCD1, NUDT21, NUDT3, NUMA1, NUP107, NUP155, NUP160, NUP188, NUP205, NUP35, NUP43, NUP54, NUP93, NUP98, NXN, OAS1, OAS2, OAS3, OASL, OAT, OCIAD1, OGA, OGDH, OGFR, OGT, OPA1, OPTN, OS9, OSBPL3, OSBPL5, OSBPL8, OSGEP, OSTF1, OSTM1, OTUB1, OXCT1, OXSR1, P2RX7, P3H1, P3H3, P4HA1, P4HA2, P4HB, PA2G4, PAAF1, PABPC1, PABPN1, PACSIN2, PACSIN3, PADI1, PADI2, PAFAH1B1, PAFAH1B2, PAFAH1B3, PAICS, PAK2, PAK4, PALLD, PALM2AKAP2, PALS2, PAPSS1, PARK7, PARP1, PARP12, PARP14, PARP3, PARP6, PARVA, PAXX, PBDC1, PBRM1, PBXIP1, PC, PCBD1, PCCA, PCCB, PCDH12, PCK2, PCMT1, PCNA, PCYOX1, PCYOX1L, PCYT1A, PDCD10, PDCD4, PDCD6, PDCD6IP, PDE12, PDF, PDGFRB, PDHA1, PDHB, PDIA3, PDIA4, PDIA5, PDIA6, PDK3, PDLIM1, PDLIM4, PDLIM5, PDP1, PDS5A, PDXDC1, PDXK, PEA15, PEBP1, PECAM1, PELP1, PEPD, PERP, PES1, PEX11B, PEX5, PFAS, PFKL, PFKM, PFKP, PGAM5, PGD, PGGHG, PGK1, PGLS, PGM1, PGM2, PGM3, PGM5, PGRMC1, PGRMC2, PHB1, PHB2, PHF5A, PHLPP2, PHPT1, PI4K2A, PI4KA, PIGK, PIGR, PIGS, PIN1, PIP, PIP4K2C, PIR, PITHD1, PITPNA, PITPNB, PITRM1, PKN1, PKN2, PKP2, PKP3, PLA2G3, PLA2G4A, PLA2G4E, PLA2G7, PLAA, PLAT, PLBD1, PLBD2, PLCB3, PLCD1, PLD2, PLD3, PLEC, PLEKHA6, PLEKHS1, PLG, PLIN2, PLIN3, PLOD1, PLOD2, PLOD3, PLPBP, PLRG1, PLS3, PLSCR1, PLSCR3, PLXNB2, PM20D1, PML, PMM2, PMPCA, PMPCB, PMVK, PNKP, PNP, PNPO, PODN, POFUT2, POGLUT1, POGLUT3, POLD1, POLDIP2, POLR1A, POLR1B, POLR2A, POLR2B, POLR2H, POR, PORCN, POSTN, PPA1, PPAT, PPCS, PPFIA1, PPFIBP1, PPFIBP2, PPIA, PPL, PPM1A, PPM1F, PPOX, PPP1CB, PPP1CC, PPP1R12A, PPP1R13L, PPP2R1A, PPP2R2A, PPP2R5D, PPP2R5E, PPP3CB, PPP4C, PPP4R1, PPP5C, PPP6R2, PPP6R3, PPT1, PRCP, PRDX1, PRDX2, PRDX3, PRDX4, PRDX5, PRDX6, PREB, PREP, PRICKLE2, PRKAA1, PRKAR1A, PRKAR2A, PRKCD, PRKCI, PRKCSH, PRMT1, PRMT5, PRMT7, PRNP, PROCR, PROM2, PRPF19, PRPF31, PRPF6, PRPF8, PRPS1, PRPSAP1, PRRC1, PRSS22, PRXL2A, PSAP, PSAT1, PSIP1, PSMA1, PSMA2, PSMA3, PSMA5, PSMA6, PSMA7, PSMB1, PSMB10, PSMB2, PSMB3, PSMB4, PSMB5, PSMB6, PSMB9, PSMC1, PSMC2, PSMC3, PSMC4, PSMC5, PSMD1, PSMD11, PSMD12, PSMD13, PSMD14, PSMD2, PSMD3, PSMD5, PSMD7, PSMD8, PSMD9, PSME1, PSME2, PSME3, PSME4, PSPC1, PSPH, PTBP1, PTGES2, PTGFRN, PTGIS, PTGR1, PTGR2, PTGR3, PTK7, PTMA, PTPA, PTPN1, PTPN11, PTPN12, PTPN23, PTPN6, PTPRF, PTPRK, PTPRZ1, PUF60, PUM3, PVR, PXDN, PYCR1, PYCR3, PYGB, PYGL, QARS1, QKI, QPCTL, QSOX1, QSOX2, RAB10, RAB11FIP1, RAB14, RAB18, RAB21, RAB27A, RAB2A, RAB34, RAB35, RAB3GAP1, RAB3GAP2, RAB3IL1, RAB43, RAB4A, RAB4B, RAB5A, RAB5B, RAB5C, RAB6A, RAB7A, RAB8A, RAB8B, RABAC1, RABEPK, RABGGTA, RABIF, RABL6, RAC1, RACK1, RAD21, RAD23B, RAD50, RALB, RALY, RAN, RANBP1, RANBP2, RAP1B, RAP1GDS1, RARS1, RASA1, RAVER1, RBBP4, RBM10, RBM12, RBM14, RBM15, RBM25, RBM3, RBM39, RBM47, RBM8A, RBMX, RBP4, RCC1, RCC2, RCN1, RCN3, RDH12, REL, RELA, RELCH, RELL1, RETSAT, RFC4, RFTN1, RHOA, RHPN2, RIDA, RIGI, RILPL1, RIN1, RING1, RIOX1, RIOX2, RIPK3, RNASEL, RNF170, RNF213, RNH1, RNPEP, RO60, ROCK2, RPAP1, RPE, RPL10A, RPL12, RPL13, RPL13A, RPL14, RPL15, RPL18, RPL18A, RPL19, RPL21, RPL22, RPL23, RPL24, RPL27, RPL27A, RPL3, RPL30, RPL35, RPL5, RPL6, RPL7, RPL7A, RPL8, RPL9, RPLP0, RPLP2, RPN1, RPN2, RPRD1B, RPS10, RPS11, RPS12, RPS13, RPS14, RPS15A, RPS18, RPS2, RPS20, RPS21, RPS24, RPS26, RPS28, RPS3, RPS3A, RPS4X, RPS5, RPS6, RPS7, RPS8, RPSA, RRAS, RRAS2, RRBP1, RRM1, RRP12, RRP9, RRS1, RSAD2, RSL1D1, RTCA, RTCB, RTKN, RTN4, RTRAF, RUFY1, RUSF1, RUVBL1, RUVBL2, RWDD4, S100A1, S100A11, S100A12, S100A13, S100A14, S100A16, S100A8, S100A9, SACK1H, SACM1L, SAFB2, SAMD9L, SAMHD1, SAMM50, SARDH, SARS1, SART3, SBF1, SBNO2, SCAMP2, SCAMP3, SCARB2, SCCPDH, SCEL, SCLY, SCPEP1, SCRIB, SCRN2, SDHA, SDHB, SEC11A, SEC11C, SEC13, SEC14L4, SEC16A, SEC22B, SEC23A, SEC23B, SEC23IP, SEC24A, SEC24B, SEC24C, SEC31A, SEC61A1, SEC61B, SEC62, SEL1L, SELENBP1, SELENOT, SEMA3C, SEPHS1, SEPTIN10, SEPTIN11, SEPTIN2, SEPTIN7, SEPTIN8, SEPTIN9, SERBP1, SERPINA12, SERPINB1, SERPINB5, SERPINB8, SERPINB9, SERPINC1, SERPIND1, SERPINH1, SET, SF1, SF3A1, SF3A3, SF3B1, SF3B2, SF3B3, SFN, SFPQ, SFXN1, SFXN3, SGSH, SGTA, SH3BGRL3, SH3BP1, SH3GLB1, SH3GLB2, SHMT1, SHMT2, SHPK, SHTN1, SIAE, SIGMAR1, SIL1, SIRT5, SKIC2, SKP1, SLC12A2, SLC12A9, SLC1A5, SLC25A1, SLC25A10, SLC25A11, SLC25A12, SLC25A13, SLC25A20, SLC25A24, SLC25A3, SLC25A4, SLC25A5, SLC27A1, SLC27A3, SLC27A4, SLC29A1, SLC2A1, SLC2A4, SLC30A7, SLC3A2, SLC44A1, SLC45A2, SLC4A1, SLC4A1AP, SLC5A6, SLC75A1, SLK, SLPI, SLTM, SMARCA2, SMARCA4, SMARCA5, SMARCC2, SMARCD2, SMARCE1, SMC1A, SMC2, SMC3, SMPD1, SMPD2, SMU1, SMUG1, SNAP23, SNAPIN, SND1, SNRNP200, SNRNP40, SNRNP70, SNRPD1, SNRPD2, SNRPD3, SNRPG, SNTB1, SNTB2, SNU13, SNX1, SNX18, SNX2, SNX27, SNX3, SNX4, SNX6, SNX7, SOAT1, SOD1, SOD2, SOD3, SORBS2, SORBS3, SORT1, SPAG9, SPARC, SPCS2, SPINK5, SPINT1, SPNS1, SPO11, SPON1, SPR, SPRYD4, SPTAN1, SPTB, SPTBN1, SPTBN2, SPTLC1, SPTLC2, SQOR, SQSTM1, SRBD1, SRC, SREK1, SRGAP2, SRI, SRP68, SRPRA, SRPRB, SRPX, SRRM2, SRRT, SRSF1, SRSF10, SRSF2, SRSF3, SRSF7, SRSF9, SSB, SSH3, SSR4, SSRP1, SSU72, ST13, ST14, ST3GAL1, ST6GAL1, STAG1, STARD10, STAT1, STAT2, STAT3, STAT6, STAU1, STC1, STEAP2, STIP1, STOM, STOML2, STRAP, STRN, STRN3, STT3A, STT3B, STUB1, STX10, STX7, STXBP2, STXBP3, SUB1, SUCLA2, SUCLG2, SUGT1, SULT1A1, SULT2B1, SUMO1, SUN1, SUN2, SUOX, SUPT16H, SUPT5H, SUPT6H, SURF4, SUSD2, SWAP70, SYNCRIP, SYNE2, SYNJ2BP, SYNM, SYNPO, SYNPO2, SYTL1, SYVN1, TAB1, TAGLN, TAGLN2, TAP1, TAPBP, TARDBP, TARS1, TARS2, TAX1BP3, TBC1D4, TBC1D9B, TBCA, TBCD, TBCE, TBL2, TCAF2, TCEA1, TCERG1, TCF25, TCIRG1, TCP1, TECR, TEP1, TES, TEX10, TF, TFCP2, TFPI2, TFPT, TFRC, TGFB1I1, TGFBI, TGFBR3, TGM2, THADA, THBS1, THOC6, THOP1, THRAP3, THUMPD1, THY1, TICRR, TIMM10B, TIMM21, TIMM29, TIMM44, TIMM8A, TIMM8B, TIMMDC1, TIMP1, TIMP3, TINAGL1, TJP1, TJP2, TJP3, TKFC, TKT, TLN1, TLN2, TM9SF1, TM9SF2, TM9SF3, TM9SF4, TMED2, TMED4, TMED5, TMED7, TMED9, TMEM106B, TMEM132B, TMEM160, TMEM256, TMEM33, TMEM43, TMEM87A, TMEM91, TMLHE, TMOD2, TMPO, TMT1A, TMX1, TNC, TNFAIP2, TNPO1, TNPO3, TNRC6B, TNS1, TNXB, TOM1, TOMM22, TOMM70, TOP1, TOP2B, TOR1AIP1, TPBG, TPD52L2, TPI1, TPM1, TPM3, TPM4, TPMT, TPP1, TPP2, TPR, TPT1, TRA2A, TRA2B, TRADD, TRAP1, TRAPPC11, TRAPPC3, TRAPPC4, TRIM29, TRIOBP, TRIP10, TRIP12, TRIP4, TRMT1, TRRAP, TSLIG3B, TSN, TST, TSTD1, TTC38, TTLL12, TUBA4A, TUBB, TUBB4A, TUBB4B, TUBB6, TUBGCP3, TUFM, TWF1, TWF2, TXNDC5, TXNL1, TXNRD1, TXNRD2, TYMS, U2AF1, U2AF2, U2SURP, UBA1, UBA2, UBA3, UBA6, UBA7, UBE2K, UBE2L6, UBE2M, UBE2O, UBE2S, UBE2V1, UBE2Z, UBE3C, UBE4A, UBE4B, UBL4A, UBQLN1, UBR4, UBR5, UBTF, UBXN1, UBXN4, UCHL5, UFD1, UFL1, UGDH, UGGT1, UGGT2, UGP2, UHRF1, UMPS, UNC119B, UNC45A, UPF1, UPF2, UPP1, UQCR10, UQCRB, UQCRC1, UQCRC2, UQCRFS1, UQCRH, UQCRQ, UROD, USO1, USP10, USP14, USP24, USP39, USP4, USP47, USP5, USP9X, UTRN, VAMP3, VAMP8, VARS1, VASN, VASP, VAT1, VCAN, VCL, VCP, VDAC1, VDAC2, VIM, VPS11, VPS13C, VPS18, VPS26A, VPS26B, VPS26C, VPS28, VPS29, VPS33A, VPS35, VPS45, VPS4B, VPS51, VWA1, VWA8, WARS1, WASF2, WASHC4, WASHC5, WASL, WDFY1, WDR1, WDR11, WDR13, WDR18, WDR26, WDR43, WDR45, WDR6, WFS1, WLS, WNT5A, XAB2, XPNPEP1, XPO1, XPO4, XPO7, XRCC5, XRCC6, XRN2, YARS1, YARS2, YBX1, YBX3, YES1, YWHAB, YWHAE, YWHAG, YWHAH, YWHAQ, YWHAZ, ZC3HAV1, ZDHHC2, ZFPL1, ZNF185, ZNF326, ZNF428, ZPR1, ZW10, ZYX
